Paper: PMC10037166
Gene lists read by software from the paper's tables and supplementary files (Rummagene). Names were converted to human gene symbols, whatever the organism studied; row order is not kept.

Column: biol-2022-0586.nxml--Molecule
Caption: like “Stem cell” to disease research such as “fat mass” and “cancer” over time. **Table 6**  Top ten diseases, key molecules, and states in studies on METTL3FTOALKBH5METTL14C-MYCWTAPHistone H3EZH2YTHDF1YTHDF2PTEN
Genes (8): ALKBH5, EZH2, FTO, METTL14, PTEN, WTAP, YTHDF1, YTHDF2
